Paper: PMC13577535
Gene lists read by software from the paper's tables and supplementary files (Rummagene). Names were converted to human gene symbols, whatever the organism studied; row order is not kept.

Column: pone.0358472.s001.xlsx-Table_10-Unnamed_10
Genes (12): ATXN2, EMILIN1, ERBB3, FADS2, FOSL1, GCKR, HSPA4, KEAP1, KLF13, MAD1L1, PABPC4, WNK4

Column: pone.0358472.s001.xlsx-Table_11-Unnamed_5
Genes (11): AFF1, FADS2, FOSL1, HEYL, KLF13, MADD, NOS2, PDE4A, SLC12A3, ZMIZ1, ZNF652

Column: pone.0358472.s001.xlsx-Table_13-Unnamed_5
Genes (12): ADCY5, CAMK2B, CDKAL1, FADS2, FSCN1, MADD, MIER1, MRPL33, PEX16, RGS14, RGS17, TCF7L2

Column: pone.0358472.s001.xlsx-Table_16-Unnamed_5
Genes (27): CCDC63, CD46, CREB3L1, CUX2, EBF1, GPR137, HBS1L, HSPA4, IRF1, KAT2B, KIF3B, MAD1L1, MANBA, MIER1, MMP16, MTHFR, NFATC2, NFKB1, NFKBIA, POLI, POU2AF1, PUS10, RGS14, SEC24C, SH2B3, USP34, UTP25

Column: pone.0358472.s001.xlsx-Table_17-Unnamed_5
Genes (29): ABO, ATG7, ATP2B1, C20orf203, CCDC88B, CUX2, EBF1, FUT2, GRIFIN, HFE, HSPA4, IRF1, ITPKA, KAT2B, MANBA, MTHFR, NFATC2, NFKBIA, PTPRJ, PUS10, RGS14, SBF2, SLC9A8, STARD6, SYT14, TNRC18, UQCC2, WNT2B, ZNF652

Column: pone.0358472.s001.xlsx-Table_18-Unnamed_5
Genes (22): ATP6V0A1, ATXN2, CATSPER1, COL4A2, COMMD7, CSF1R, CUX2, EMILIN1, FADS2, GCKR, KLF13, LMAN2, NOL4L, PRR5L, RGS12, RNF114, RPS26, SF3B2, STX1B, TIMD4, WNK4, ZC3H12C

Column: pone.0358472.s001.xlsx-Table_19-Unnamed_5
Genes (33): ABO, ATXN2, BEND3, EYA2, FUT1, GATA4, HNRNPK, HSPA4, JMJD1C, KLF13, LMAN2, LSM12, MFHAS1, MYBPC3, NOL4L, NOS2, PABPC4, PCK1, PLA2G6, PLCB3, PMFBP1, PPARG, R3HDM2, RGS12, RING1, SLC10A6, SLC5A6, SNF8, STX1B, TIMD4, WNK4, ZC3H12C, ZNF652

Column: pone.0358472.s001.xlsx-Table_20-Unnamed_5
Genes (22): CAMK2G, EMILIN1, FBXL19, FOSL1, GCKR, GRM4, HEYL, HS6ST3, HSPA4, IFT57, KEAP1, KPNA7, LRFN2, LUZP1, MAD1L1, PMFBP1, PNPLA1, PTK2B, PTPN11, PUS10, RAB5B, ZMIZ1

Column: pone.0358472.s001.xlsx-Table_21-Unnamed_5
Genes (15): CAMK2G, CRTC1, ETV5, FBXL19, FOSL1, GRM4, GTF3A, KDM1A, LRFN2, MEF2C, PABPC4, PATJ, RABGAP1L, RPS26, ZMIZ1
